Paper: PMC12018281
Source: Rummagene, which extracts columns of genes from supplementary tables. Genes are given as human symbols even where the study used another organism, and not in the table's order.

Column: TCA-16-e70061-s001.pdf-2-Genetic_alterations
Genes (6): KRAS BRAF MET ROS1 TP53 ALK
